Paper: PMC13557550
Gene lists read by software from the paper's tables and supplementary files (Rummagene). Names were converted to human gene symbols, whatever the organism studied; row order is not kept.

Column: v1.xml-Additional_Table_1-Phase_S
Genes (42): UHRF1, FEN1, CENPU, E2F8, POLD3, GINS2, CCNE2, SLBP, ATAD2, DTL, EXO1, MCM4, RAD51, UBR7, UNG, TIPIN, CHAF1B, GMNN, PRIM1, BRIP1, RFC2, PCNA, POLA1, WDR76, CLSPN, MCM6, MSH2, MCM5, HMGB2, BLM, TYMS, RRM1, CDCA7, RRM2, CDC6, CDC45, MCM2, DSCC1, HELLS, RPA2, NASP, USP1

Column: v1.xml-Additional_Table_1-Phase_G2M
Genes (53): RANGAP1, NCAPD2, TUBB4B, CKAP2, BIRC5, CDK1, CDCA8, CKS1B, KIF11, AURKB, TACC3, CKAP5, LBR, CCNB2, UBE2C, PSRC1, ANP32E, ECT2, TTK, GAS2L3, CTCF, CENPA, TOP2A, NUSAP1, ANLN, NDC80, CBX5, TMPO, SMC4, JPT1, AURKA, CENPE, BUB1, DLGAP5, CDC20, NUF2, HJURP, KIF23, TPX2, HMMR, CDC25C, KIF2C, CENPF, KIF20B, CDCA3, G2E3, GTSE1, PIMREG, NEK2, CKS2, CKAP2L, CDCA2, MKI67
